Paper: PMC5611746
Source: Rummagene, which extracts columns of genes from supplementary tables. Genes are given as human symbols even where the study used another organism, and not in the table's order.

Column: tp2017181x4.docx-0-Gene
Caption: Click here for additional data file
Genes (22): LZTR1, TRMT2A, CRKL, MED15, DGCR6L, KLHL22, PI4KA, ARVCF, SMPD4, SLC7A4, DGCR2, TANGO2, MZT2B, SERPIND1, USP19, NAPEPLD, ZNF74, ZDHHC8, SCARF2, AIFM3, P2RX6, SNAP29

Column: tp2017181a.nxml--Gene
Caption: of mental disorder (22q11.2 non-psychiatric controls). This primary analysis identified nine DMPs with P-value<10−6 (**Table 1**)  Overview of findings with P-value<10−6 obtained from EWAS analysis of psychiatric phenotypes in individuals with 22q11.2DSSTK32CWDTC1EFHD1NUP93NCAM1ZMYND10LRP2BPPLAC1LWDR86GARSRRAGDRNF44TGM4TOP1NUP210LNCRNA 00092NOSIPHOXC4PLEKHF1HSBP1SEMA4B
Genes (19): LRP2BP, ZMYND10, RNF44, TOP1, NOSIP, NUP210L, NCAM1, PLEKHF1, OOSP2, WDR86, EFHD1, NUP93, SEMA4B, WDTC1, STK32C, HOXC4, HSBP1, RRAGD, TGM4

Column: tp2017181x3.docx-0-Gene
Caption: Click here for additional data file
Genes (16): MED15, LZTR1, SLC7A4, SNAP29, CRKL, MZT2B, SMPD4, TUBA3C, P2RX6, KLHL22, NAPEPLD, ZNF74, SERPIND1, AIFM3, PI4KA, SCARF2
